Paper: PMC6763726
Source: Rummagene, which extracts columns of genes from supplementary tables. Genes are given as human symbols even where the study used another organism, and not in the table's order.

Column: fimmu-10-02249.nxml--Target
Caption: or absence of MSC. All antibodies used for T cell staining are presented in **Table 1**  Antibodies used in the current studyC3cCD3CD4CDSCD11bCD14CD16CD32CD46CD55CD59CD64CD73IDOIL-6LIVE/DEA D™ Fixable7AAD
Genes (9): CD59, CD4, FCGR1A, IDO1, CD55, IL6, CD14, CD46, NT5E
